Paper: PMC6426883 (part 1 of 4)
Gene lists read by software from the paper's tables and supplementary files (Rummagene). Names were converted to human gene symbols, whatever the organism studied; row order is not kept.

Column: 41598_2018_38057_MOESM1_ESM.docx-3-Label
Caption: some of the important shared miRNAs obtained from our analysis are miR-29, miR-23 and miR-**1**  Supplementary Information
Genes (10): NEDD8, UBC, SP1, HSP90AA1, MYC, HDAC1, SUMO1, SUMO2, HSPA4, HDAC2

Column: 41598_2018_38057_MOESM3_ESM.xlsx-Sheet1-Unnamed_5
Caption: Dataset 2
Genes (38): UAP1, TRAF1, DDX3Y, XDH, PI15, FUT8, PLPBP, SPATA31D4, KCNK15, NAA60, LDLRAD1, COLGALT2, FANCD2, URGCP, KCNJ4, MYH15, ENDOV, PTGES3L, TUBB1, TSN, UBTF, COXFA4, ANKRD42, ALDH1B1, ASAH2B, ENTPD6, EPSTI1, ADRB2, ZNF276, PPM1B, MARVELD3, NHLH2, SBK2, SULT1C3, SNRK, TMEM26, ABCC9, RPS6KB2

Column: 41598_2018_38057_MOESM3_ESM.xlsx-Sheet1-Unnamed_6
Caption: Dataset 2
Genes (40): CCP110, NUAK1, ZNF507, CSF2RA, DUSP26, ZNF585A, HIP1R, ZNF395, CIAO1, MED12, PHACTR2, CHSY1, CPEB1, RAB44, CALCR, CREBL2, MCM3, NIPSNAP3A, EPS8L1, TAFA2, ZNF619, ZNF275, CAPNS2, ADGRA3, FBLN1, ATP13A4, MRFAP1L1, ZMYND11, DNPH1, RPIA, TGFBR1, TTC23L, ENTPD7, MAGIX, ANGEL1, SMARCAD1, NUTM2G, TRPC5OS, DSEL, COL26A1

Column: 41598_2018_38057_MOESM3_ESM.xlsx-Sheet1-Unnamed_9
Caption: Dataset 2
Genes (40): VEGFB, KRTAP4-4, KIF3A, TMEM130, SALL2, SLC25A4, PHLDB2, FAM76B, LANCL3, TEN1, SOWAHC, MMADHC, HTR5A, PHACTR4, LDLRAD4, PCDHGA9, NECTIN4, DENND11, FAM180B, ZNF615, POLD3, SCGB2B2, EPB41L1, CCM2, GYG1, TTYH2, DUSP21, FAM110C, ZNF764, LRRC69, DPP6, FBLN2, S100PBP, RBMX, PRKACB, ZNF391, CPEB3, SHANK3, CCDC184, RNF212B

Column: 41598_2018_38057_MOESM3_ESM.xlsx-Sheet1-Unnamed_10
Caption: Dataset 2
Genes (40): RP2, MCM5, MSMP, DLGAP1, ARHGAP20, USF3, AP4S1, HHLA2, ZC3H12B, CCDC102B, VEGFC, NECTIN3, NSD3, LBR, KRT73, FAM180A, CSNK1A1L, PTPN7, KIRREL1, EFNA4, TAFA5, NHS, CAND1, EPB41L2, RNPC3, SLC25A36, CPEB2, SFR1, FAM131B, SHANK2, INTS6L, SEC22A, PEX11A, DEAF1, SNCA, SLC39A9, CKAP2L, FAM76A, TGFBR2, CCDC178

Column: 41598_2018_38057_MOESM3_ESM.xlsx-Sheet1-Unnamed_11
Caption: Dataset 2
Genes (40): SLC25A35, FLRT2, OPCML, ZNF503, L3MBTL4, MCM2, PTPN4, KLF17, LRRTM4, ZFYVE28, SUPT4H1, PDGFD, NAIP, SALL3, EFNB1, ABCB5, RALA, NECTIN2, TECTB, TAFA4, MPEG1, H2AP, TTC19, CPEB4, FAM131A, CYTH4, COA7, ANKRD36B, SECISBP2L, RBM39, ZNF488, TRAF3, TNFRSF14, FAM229B, FADD, PDZD2, NDST3, NXPH1, RCBTB2, BICC1

Column: 41598_2018_38057_MOESM3_ESM.xlsx-Sheet1-Unnamed_12
Caption: Dataset 2
Genes (41): TNPO3, BCDIN3D, ZNF500, POLE4, NTMT1, IGFBP1, SCAMP4, NECTIN1, EPSTI1, VEGFA, EFR3A, KDSR, LPGAT1, GPM6B, CNR1, SEC22C, APLN, ARHGAP42, DRC11, IFT38, CD200R1L, SCUBE3, KIF3C, LAMB4, MAN2A2, IHO1, TGFBR3, NOS2, PTPN5, MRPL19, TRAF6, PIK3R3, EPB41L3, TTPA, ELL, PHYHD1, ZNF485, SLC45A4, ZNF19, CRP, RRN3

Column: 41598_2018_38057_MOESM3_ESM.xlsx-Sheet1-Unnamed_13
Caption: Dataset 2
Genes (41): DDX19A, SLC39A8, UGGT2, BNIP2, RALB, PIK3R1, MEI4, GSTZ1, ZNF385B, FAAH2, STPG1, TIMM23B, PRKAB2, RINL, TRMT1L, DPP8, BUB1B-PAK6, DAW1, PDGFC, FAM89A, TPD52, LACTB, GALNS, SEC23A, HDAC4, NAA11, FOXI2, PTPN3, TAFA2, PRNP, TRAF5, CEP70, IP6K1, CLCNKB, RAN, SLC45A2, ZNF484, MARF1, TMEM134, CEMIP, TPRN

Column: 41598_2018_38057_MOESM3_ESM.xlsx-Sheet1-Unnamed_14
Caption: Dataset 2
Genes (39): IL20RA, CBL, GRIA3, MTPN, ATP2B4, CCNI, SCUBE1, CFAP44, PINLYP, CYFIP2, TMEM135, PIP5K1B, UBASH3B, PTTG1IP, PTK2B, PPM1L, FAM219B, DPP9, PLXNC1, SMCO3, EIF2D, GGT6, RMI2, ADCYAP1R1, SH3RF2, UGGT1, RP9, DDX19B, NECAP2, NALF2, ZDHHC6, KY, MCMBP, TMEM181, MAPK1IP1L, ZNF761, KLHDC7B, UNC5B, BIVM

Column: 41598_2018_38057_MOESM3_ESM.xlsx-Sheet1-Unnamed_15
Caption: Dataset 2
Genes (41): MAU2, RPRD1B, SEMA6A, DOLK, ANKRD12, HDAC5, SIAH3, TNIP3, COBL, EPAS1, TMEM182, ZNF483, ZDHHC7, RTF1, EPGN, GRIA4, PHACTR4, PPM1M, LY75-CD302, NECAP1, TRDMT1, SECISBP2, IFNG, TAFA1, ATXN7L1, ATP2B3, ATG7, IRX1, ALX4, MAGEA8, SLC4A7, RO60, NFAT5, MAN2A1, ZNF177, CCNF, CLCNKA, RBM33, HGSNAT, IGLON5, SLC39A2

Column: 41598_2018_38057_MOESM3_ESM.xlsx-Sheet1-Unnamed_16
Caption: Dataset 2
Genes (39): VSIG10L, POU2F1, PRCC, IGFBP4, NCKAP1L, IL33R, THSD7A, LRAT, TLCD5, RC3H1, ZDHHC3, MAGEA2, FAM219A, CYTH1, PLA2G12A, KIAA1755, CLK3, NUDT7, UBE2J1, NATD1, HKDC1, CYFIP1, EPB41, KRTAP11-1, DENND2B, SLC4A8, ANKFY1, RPH3AL, SIAH2, THUMPD3, SLC39A1, ATP2B2, CEBPA, ANKUB1, AGAP1, MARK4, FUCA2, CNOT6L, IP6K2

Column: 41598_2018_38057_MOESM3_ESM.xlsx-Sheet1-Unnamed_17
Caption: Dataset 2
Genes (40): SLC33A1, IL2RA, TMEM186, MRLN, DDX59, TTC14, ZNF175, OR4N4, NEMP2, MYH10, ALX1, IGFBP3, NAXD, PTGFRN, USP40, PWWP2A, SMKR1, KRTAP4-9, DENR, KCNJ10, MLPH, UBASH3A, ART1, CCNC, ATP2B1, ZNF480, CLK2, PPM1H, STK26, KITLG, ILDR1, RARS2, COPS7B, NWD1, HDAC2, RHBDD2, UNC5C, PLA2G12B, GSPT2, SRGAP2C

Column: 41598_2018_38057_MOESM3_ESM.xlsx-Sheet1-Unnamed_18
Caption: Dataset 2
Genes (38): CEBPB, SKOR2, IL2RB, MIS18A, ZNF174, MARK2, HES7, SLC39A11, LUZP1, RHBDD1, ZNF12, SLFNL1, MTERF1, FAABTP, SOD2, LGALS8, KRTAP4-7, NOS1AP, SV2C, NRBF2, MAGEA6, CKAP2L, FAM185A, ZNF728, RAB2A, RBM18, SIAH1, PHETA2, SEMA6D, PRCP, GSPT1, OTUD1, ABCB8, RAB11FIP1, THUMPD1, NIPSNAP3B, TIMM10B, PEDS1

Column: 41598_2018_38057_MOESM3_ESM.xlsx-Sheet1-Unnamed_19
Caption: Dataset 2
Genes (41): SNTB2, GOLGA6L10, B4GALT6, GDF2, COPS7A, CHL1, DHX33, VTCN1, SAXO6, MAGEA3, POU2F2, KANSL1, UROS, PGS1, SCIMP, PAN2, PPM1K, DDX55, SCAPER, LEPROT, KCNIP1, ICOS, AADACL3, URGCP, SV2B, CYB561A3, UNC5D, CSNK1G3, SMCO4, APLF, PCDHB16, ST20-MTHFS, IQCE, COL12A1, GBP6, CTDSPL, MAGOHB, KIAA1143, LUZP2, TMEM139, PDZD7

Column: 41598_2018_38057_MOESM3_ESM.xlsx-Sheet1-Unnamed_20
Caption: Dataset 2
Genes (40): CCDC93, TLE3, ESS2, IQCJ, HNRNPA2B1, GPATCH2L, CRACD, SINHCAF, EIF2S2, SOD3, FAM47E-STBD1, KANSL2, INIP, VSTM4, KCNJ11, TBC1D10A, CBS, SEC14L2, PRKAB1, ENSA, VANGL1, WNT9B, OTUD3, ABCB9, LANCL3, RAX, MARK1, DDIT4L, UQCRQ, SPATA21, IL3, PPM1D, GBP5, RFPL3, CEP76, TESPA1, COBL, NIPSNAP3A, EOGT, PDCD4

Column: 41598_2018_38057_MOESM3_ESM.xlsx-Sheet1-Unnamed_21
Caption: Dataset 2
Genes (39): FAM53C, STMN4, PAN3, UHMK1, DHX34, KIAA1210, VANGL2, ZNF75D, ABHD14B, TMSB4Y, SUPT16H, OXCT1, CRLS1, BCR, DNAJC9, B4GALT4, CEBPE, SLC39A10, SEC14L3, PI4K2B, OTULIN, KIAA0040, IFNLR1, LOC389831, CEP78, SMAD2, TYW5, PDCD2, IRGQ, PPM1E, TRIM71, YJU2, IQCH, CD300E, KANSL3, KCNJ12, TPBG, TAFA5, PELO

Column: 41598_2018_38057_MOESM3_ESM.xlsx-Sheet1-Unnamed_22
Caption: Dataset 2
Genes (37): CEMIP2, B4GALT5, RAP1GAP2, TGS1, BARX2, MRPL11, FAM53B, KCNK1, SNRPN, GDF6, CCDC43, UFD1, PRELID2, SRGAP2B, FASN, PNPLA3, BRIP1, RNF150, EIF2S1, LARS2, EFCAB13, DDX52, AZGP1, PLRG1, AMBRA1, KCNIP2, TYW3, TAFA4, CYP11B2, EEPD1, PCMT1, PREX2, GIMAP1-GIMAP5, ANKLE2, VPS4B, MIER3, COL4A5

Column: 41598_2018_38057_MOESM3_ESM.xlsx-Sheet1-Unnamed_23
Caption: Dataset 2
Genes (39): FAT3, KCNK2, SMCO1, DDX50, CEBPG, SMC1A, SEPSECS, NEMP1, BAZ1A, KIF21A, POR, ORAI2, MRM2, DCPH1, GLB1, ZXDA, IQCK, MCPH1, PCNX4, RELL1, EFCAB12, PHC2, KCNJ13, DHX35, HPCAL1, MPRIP, PTEN, SEC14L1, AGGF1, TDG, CEP135, PPM1F, USF3, KIF4A, GNG12, SMAD4, GOLPH3L, LDLRAP1, TES

Column: 41598_2018_38057_MOESM3_ESM.xlsx-Sheet1-Unnamed_24
Caption: Dataset 2
Genes (40): MIDEAS, ANKLE1, TTC19, MIER1, LIPG, CCDC40, LRIF1, PJA2, DNAJC3, SPICE1, KCNK3, HCN4, GPR135, ARPIN, KIF21B, MVB12B, EFCAB11, KCNJ14, MED27, ADGRA3, PRPH2, STMN1, MRM3, SEC14L4, CRX, PSAPL1, ECE1, SCAF11, UGT8, KATNAL1, PHF21B, VOPP1, SAMTOR, PHC1, CYP11B1, RALGAPB, PEAK1, ACADSB, ZFYVE21, PNPLA4

Column: 41598_2018_38057_MOESM3_ESM.xlsx-Sheet1-Unnamed_25
Caption: Dataset 2
Genes (40): FNBP4, BTF3L4, PLEKHH2, RNASE3, CAMK2B, AFAP1L1, TP53INP1, FUNDC2, AK9, USF1, KIAA1549, TULP3, OPN3, PCBP2, TMEM170B, SEC62, MMD2, BCL6B, ZXDC, SLC2A14, AGTR2, UBAC1, CTDSP2, SEC14L5, LRATD1, REPIN1, PNPLA5, PNMA8A, ADAM8, PHF14, VRK3, GMIP, TLX2, PCNX1, CLVS2, SLC23A2, KCNIP4, FAM177B, SAMD12, KATNAL2

Column: 41598_2018_38057_MOESM3_ESM.xlsx-Sheet1-Unnamed_26
Caption: Dataset 2
Genes (39): SLC2A11, TNIK, NADK2, ZW10, USP13, JOSD1, SCN1B, PHF13, RALY, EGR2, HDAC8, ZBED2, TLX1, DNAJC5, ICMT, SMUG1, TMEM59L, ENOX2, MIF, GRPEL1, MTMR10, TSTD3P, SMAD3, TMEM170A, SH3BP2, PNPLA6, ITPRIPL2, KCNJ15, UBAC2, CERK, ARL5B, HIC1, WIPF2, NUFIP2, SF1, SAMD13, RBM41, SCAMP1, MPV17

Column: 41598_2018_38057_MOESM3_ESM.xlsx-Sheet1-Unnamed_27
Caption: Dataset 2
Genes (39): MYADML2, KCNJ16, LRRC8C, DNAJC9, ZPLD1, PHF19, RBMS3, SEC63, N4BP3, ZNF382, GAPVD1, TTPAL, TAF8, DNAJC22, CCDC69, GORASP2, GAREM2, CYP27C1, ZNF28, HIC2, STARD3, MTMR12, KIAA1958, SLC2A10, PTER, CACNG6, USP14, BAZ1B, POLE4, GRPEL2, ASPSCR1, IER5, DELE1, FNDC9, HDAC9, PI4KA, FAM78B, MAGEB2, CCP110

Column: 41598_2018_38057_MOESM3_ESM.xlsx-Sheet1-Unnamed_28
Caption: Dataset 2
Genes (39): MMRN2, SLC39A14, CCDC170, BHLHE41, HPCAL4, NFATC3, PSMF1, UNC119B, PICALM, CSF2RA, CDAN1, ARPC4-TTLL3, SUCLG2, RAB30, GPATCH2, ACVR1, RCBTB1, TRIM68, SLC2A13, GABARAPL2, SLFN5, SH3BP5, SMAD9, PNPLA1, TSPO2, NIN, IER2, HDAC6, CBLL2, FNDC8, MAP6D1, FAM78A, LRATD2, SLIT2, ARSD, DCAF17, INTS6L, LCORL, PYURF

Column: 41598_2018_38057_MOESM3_ESM.xlsx-Sheet1-Unnamed_29
Caption: Dataset 2
Genes (40): TRIM65, NLRC5, PFKM, FN3KRP, CUBN, GABARAPL1, CACNG8, GAREM1, HCN3, SOWAHB, MTA2, ST6GAL1, N4BP2, CST9L, PRR5, SEL1L3, ERCC1, THAP1, RANBP17, CCDC88C, IFT122, PUSL1, NSMF, HDAC7, BEND3, CFAP57, RANGRF, SHISAL1, NFATC2, ERC2, AASDH, SMPX, SCAMP2, RAB31, PNPLA2, PEX26, PGM2L1, MIA2, ANKRD36B, MSANTD3

Column: 41598_2018_38057_MOESM3_ESM.xlsx-Sheet1-Unnamed_30
Caption: Dataset 2
Genes (40): NBL1, MEGF10, GPATCH4, BTBD3, ZNF268, COLEC10, EN2, MED29, CSNK2A1, SMARCA5, FBXL22, DIS3L2, ST6GAL2, SNED1, SRP19, SPOPL, FNDC5, EML4, SAP18, RAB36, TAF7, METAP1, NR1D2, MAL2, ZC3H11A, DNMT1, USP15, POLE3, ARHGAP28, COBLL1, TSPYL1, ARL5A, TRMT13, TTN, ADGRB3, MTA3, RCBTB2, TARS3, RAB11FIP3, PLAG1

Column: 41598_2018_38057_MOESM3_ESM.xlsx-Sheet1-Unnamed_31
Caption: Dataset 2
Genes (40): ZNF197, MSANTD4, GPD1L, STS, ARSB, EN1, STARD8, THSD4, FGL2, CLVS1, QTRT2, SMARCA2, RBM20, BEND4, LTB4R2, B3GLCT, TRIM66, ORAI2, ZNF160, FAM76B, ZFP1, THAP3, AR, SEMA7A, SMPD3, RNF170, MED28, ZBTB7A, NFATC1, ABLIM1, SYS1, TDRD7, THRSP, METAP2, ITM2C, MEGF11, BLZF1, CACNG1, GSK3B, ZC3H18

Column: 41598_2018_38057_MOESM3_ESM.xlsx-Sheet1-Unnamed_32
Caption: Dataset 2
Genes (40): ADAMTS14, SOWAHC, STARD9, EXT2, SFRP4, PHC3, P2RY8, PRKAR1A, ZFP3, DCAF10, GSK3A, ERCC6, FECH, HSD3B1, ABLIM2, CHAF1B, KIAA0319, VOPP1, RAB37, TRPC5OS, NKX3-1, DAPK2, NAA16, TMEM174, PABIR2, ACVRL1, NOD1, CCDC191, CEP20, GDA, AMZ1, CAMK2D, FLYWCH1, SH3BP4, GLTP, PEG10, MED23, RAB11FIP4, CASZ1, CLEC12A

Column: 41598_2018_38057_MOESM3_ESM.xlsx-Sheet1-Unnamed_33
Caption: Dataset 2
Genes (40): DCUN1D5, CGGBP1, ZBED4, LARP1, FBXL20, CLIC5, TCEANC2, BAK1, PI4K2B, SMPD1, LCE1E, FAM76A, MAST3, PABIR1, AAGAB, R3HCC1L, ZIC4, PDHB, ZC3H13, BSG, SAXO1, RNF168, ARHGAP27, TRIM67, SIX1, TSLIG3B, ABLIM3, TNKS, ZNF267, MED22, ZFAND3, LRRC8B, PAFAH2, SLC5A6, SFMBT2, CALU, ANKRD28, ARL6IP1, THAP6, TM2D2

Column: 41598_2018_38057_MOESM3_ESM.xlsx-Sheet1-Unnamed_34
Caption: Dataset 2
Genes (40): RNF167, ITPR2, TBXT, SLC47A1, TCP11L1, TTLL10, NUP58, NOD2, CLEC12B, TRIM61, N4BP1, ZBTB7C, NFATC4, HECTD3, DCUN1D3, CES3, CACNG2, HECTD4, RAB38, NAA15, RANBP10, ZC3H14, USP10, UNC119B, CPXM2, CLIC4, CNTF, ANK2, FBXO4, GRID2IP, FCGR1A, ARHGAP26, OAF, ANKRD34B, THAP5, EVA1A, LCE2B, TBX19, SLC5A7, RPP30

Column: 41598_2018_38057_MOESM3_ESM.xlsx-Sheet1-Unnamed_35
Caption: Dataset 2
Genes (41): AKIP1, CAMK2A, RDH11, ANKRD29, PPM1H, ESR1, CLHC1, FBXO3, TBX18, TIGIT, CCDC174, COCH, BEND7, URI1, CFAP206, ZNF718, AFTPH, PDZD7, DHH, ANK1, SPIN2B, DCTN5, HAPLN4, ITPR3, INCENP, GORAB, GRID2, HECTD4, OLR1, RDH8, PRR3, ZFAND6, WIPF2, DCUN1D4, RAB29, FBF1, ECHDC1, CSNK1G1, HNRNPL, CTC1, WDR93

Column: 41598_2018_38057_MOESM3_ESM.xlsx-Sheet1-Unnamed_36
Caption: Dataset 2
Genes (39): WIPF3, SPATA17, CDCA4, EHD2, ECHDC2, HK2, TAF4, RAB11FIP5, CWF19L2, SH2B3, TNFSF11, FAM169A, CEACAM21, ABCA1, SMAD5, ADAMTS18, RAB5B, CEP85L, KIAA1328, RBM47, ZFAND5, FASTKD2, ACSM5, USP12, DNAJB2, TRIAP1, VPS53, WDR90, HS3ST2, FNIP2, THAP8, VTCN1, RNF169, SPIN2A, DCUN1D1, VPS9D1, ACBD7, TBPL1, MED20

Column: 41598_2018_38057_MOESM3_ESM.xlsx-Sheet1-Unnamed_37
Caption: Dataset 2
Genes (39): PCDH11X, TM2D3, TMEM121B, PADI2, NOL12, FAM114A1, WDR91, OPN5, GRID1, SH3KBP1, VPS52, PRR23B, DCUN1D2, TEX22, HAPLN1, TSPYL6, ANKRD34C, SLCO5A1, EHD3, DNAJB7, LGALS9, OGFRL1, ZNF264, MIP, ENOPH1, AFF3, RDH10, CCNY, WWTR1, DNAJB6, WSCD1, WARS2, RASAL2, CACNG4, RBM46, NKAIN2, DELE1, RBM48, PXDN

Column: 41598_2018_38057_MOESM3_ESM.xlsx-Sheet1-Unnamed_38
Caption: Dataset 2
Genes (40): TFPI, ABCA2, GTF2E1, GRIN2A, GALC, ARHGAP24, CCDC172, EHD4, CFAP97, LRRC75A, PPP2R5E, PPL, TNFRSF18, ZNF716, CSRNP3, WDR83, PPP1R9A, PPARG, FAF2, LIN52, PABIR3, CCDC186, CCDC77, XIRP1, PWP2, ZNF746, SPATA13, HSPBP1, SPAG9, PCYOX1, PPAN-P2RY11, SEC23B, MIDEAS, TSPYL4, UBE3A, TPRG1L, ATXN7L1, RDH14, RCC2, NKAIN1

Column: 41598_2018_38057_MOESM3_ESM.xlsx-Sheet1-Unnamed_39
Caption: Dataset 2
Genes (37): UBE3B, DCTN4, H2AJ, SMC5, ARK2C, CD4, C5, GSTM3, FOS, CFAP61, PYROXD1, ZNF714, ZNF37A, DDRGK1, LYPD1, SOX3, ASF1B, PTPN18, WSCD2, STAB2, RBM44, CEP97, ATP9A, ESR2, IL21R, FAM168B, AFF4, CADM3, KDELR2, SEC14L3, IWS1, CALHM4, MICAL3, PPARA, DNAJB9, TRPM1, LGALS8

Column: 41598_2018_38057_MOESM3_ESM.xlsx-Sheet1-Unnamed_40
Caption: Dataset 2
Genes (41): FAM168A, IFT122, ATXN7L3, AFF1, PLXNA1, FCHO2, SMAD7, MCF2L, ZNF609, CCDC57, SYNGR2, MICAL2, LRRC8E, RMND5A, SPAG8, MTMR1, TRIL, HNRNPF, ERGIC2, SMC4, ZFAND1, ABHD17C, PHF20L1, DNAJB7, SRMS, PRPF38B, XIRP2, TSPYL5, TRPM2, CD6, PRR23C, KDELR3, TNFRSF1B, RHOBTB1, C6, DLEU7, ZNF713, BTN2A2, OTUD7B, OBI1, ANKRD9

Column: 41598_2018_38057_MOESM3_ESM.xlsx-Sheet1-Unnamed_41
Caption: Dataset 2
Genes (40): MTMR2, BCO2, BEND6, ZNF155, GLIPR2, ABCA5, DCAF8, ERGIC1, CALHM5, GTF2E2, TEF, CYP2B6, DDX18, SEC14L1, LOC102724159, CDC20B, CROT, FBXL19, EDNRA, SRGAP3, TMPRSS11B, ARFGAP2, DMAC1, CFAP91, SPAG6, CCDC90B, LEPROTL1, SLC4A4, ZNF740, HNRNPC, PRPF38A, WAPL, TAGLN2, ARHGAP31, LRRC8C, PPP1R9B, KIF20A, MINDY2, GIMAP1-GIMAP5, ATAD2B

Column: 41598_2018_38057_MOESM3_ESM.xlsx-Sheet1-Unnamed_42
Caption: Dataset 2
Genes (39): ARL4C, RD3, BCO1, AHNAK2, CRB2, NCKAP5L, ANKRD22, ANKRD1, AFF2, RAB6A, PPP2R5A, NAT14, DNAAF3, ZNHIT6, DNMBP, SOX1, NEBL, LYPD5, SYNDIG1L, PABIR2, LIMCH1, KIF20B, FAM120A, PDLIM2, SLC7A6, BEND3, MTMR3, CADM1, TNIP1, CYB5B, NPSR1, MINDY1, CTXN3, ARTN, UBE2Z, NLGN4Y, FARSA, SEC14L4, HSPH1

Column: 41598_2018_38057_MOESM3_ESM.xlsx-Sheet1-Unnamed_43
Caption: Dataset 2
Genes (39): FBXL17, LARP4, MEDAG, CEP89, PLPPR1, PABIR1, DDHD2, ARL4A, ZNF260, ABCF2, MUC7, ZNF710, GOLPH3L, TMEM263, JMY, MEAF6, CEP350, DCAF5, EDNRB, MCOLN3, TUB, ALPK1, TIPE1, TNIP2, SEC14L5, LYPD6, PRKAR2A, CCNJL, BEND4, COL23A1, ZNF474, SRPRA, H2AZ2, SRGAP2, ZNF154, ITPRIPL2, SLC7A8, SH3TC2, PPY

Column: 41598_2018_38057_MOESM3_ESM.xlsx-Sheet1-Unnamed_44
Caption: Dataset 2
Genes (37): IL6R, CTXN2, PTPN11, ATG2B, GJA1, LRRC8B, PCSK1, RETSAT, SRGAP1, CRB1, ZNF35, SEC24A, RNF212B, CYP39A1, TIPE2, FNBP1L, TNIP3, NUDCD3, ENPEP, SRPRB, ZNF608, CTR9, SRPRA, ARMC9, ZNF879, EXPH5, TRPM8, FBXL18, PLPPR2, CLMN, SLC35A2, APOBEC3D, NLGN4X, PPP2R5C, RAMAC, CAMK2G, CADM2

Column: 41598_2018_38057_MOESM3_ESM.xlsx-Sheet1-Unnamed_45
Caption: Dataset 2
Genes (37): DNAAF10, MARVELD1, CETN2, POM121, RAB6B, DHFR, MRPL23, MTMR8, PTPN12, EBPL, ZNF473, BOLL, PRRX1, BEND7, FARSB, RPRD2, MACC1, ABCF3, RTF2, DCAF7, AXIN2, SLC35A1, CLIC1, BTC, TRPM5, LURAP1, TEX29, CD1D, EDEM3, TVP23A, GALM, TRIM58, CACUL1, POC1B-GALNT4, ZNF607, BORCS7, PLPPR4

Column: 41598_2018_38057_MOESM3_ESM.xlsx-Sheet1-Unnamed_46
Caption: Dataset 2
Genes (41): NGFR, TMEM87A, DDHD1, RPRD2, JCAD, ANKRD55, SLC7A14, TRPM6, HSDL2, SMLR1, TPSD1, SRPRB, PKIB, CLASRP, GLDN, ZNF189, NOLC1, GBP4, SOAT1, RNF212, GABRB3, TMPRSS11E, TEK, RSPRY1, LRRC8E, ETF1, MAP1LC3A, GJA3, PLXNA4, ZNF606, CD1C, ZNF471, SLC35A4, NICN1, PSAP, BTBD7, KBTBD11, MTMR9, MARVELD3, EIF1, BORCS5

Column: 41598_2018_38057_MOESM3_ESM.xlsx-Sheet1-Unnamed_47
Caption: Dataset 2
Genes (40): CD1B, PLA2G4F, KLF4, MFAP5, ERAP1, EVA1A, HOXD10, GEN1, AFAP1, RNF214, SKIL, SLC5A1, ZNF470, PBOV1, CPPED1, TRPM3, FAM78B, ANKRD6, SUB1, TMPRSS11F, S100PBP, MAP1LC3C, PHF3, TMEM87B, ERFE, PIRT, MRPL22, PPFIBP1, PCSK9, AP1M1, CEBPZOS, TPGS2, ABCF1, RUSC1, GCSAM, SLC35A3, SAMD8, ULBP1, SMCR8, IPO11

Column: 41598_2018_38057_MOESM3_ESM.xlsx-Sheet1-Unnamed_48
Caption: Dataset 2
Genes (39): TMEM163, ZRANB3, ULBP3, GABRB2, ABR, ZNF185, LARP1, SLC5A3, MFAP4, WDR93, FAM9C, FOXG1, BEND6, HSDL1, CRCT1, TVP23C, COA8, KLF3, OTUD6B, ANKRD34B, CEACAM19, MBOAT1, HRNR, DOCK6, KCNQ2, TES, FXYD3, MTOR, GLYATL1, TGOLN2, MAP4K2, SLC7A13, ARMC7, ATL3, KRTAP7-1, PLXNA3, TOP1, IL4R, DNM3

Column: 41598_2018_38057_MOESM3_ESM.xlsx-Sheet1-Unnamed_49
Caption: Dataset 2
Genes (39): PPP3R1, EDEM1, FAM78A, PHF2, UBE4A, ELP1, PTPN14, ANKRD34C, ARL6IP4, MANBA, STRC, KCNQ3, KBTBD11, FRMPD4, NCBP2, SEC16B, CRISP1, DNAJA4, DOCK5, ANKH, ZMIZ1, SNX3, FAXC, KLHDC8B, LY9, ABCB11, CCDC185, MAB21L3, RNF213, DCTPP1, GNRHR, LYSMD1, CDC50A, LINGO2, TMEM164, ABTB2, WDR72, RASA3, USP20

Column: 41598_2018_38057_MOESM3_ESM.xlsx-Sheet1-Unnamed_50
Caption: Dataset 2
Genes (40): BDKRB2, NIP7, ZNF709, OAZ2, WDR90, RIC8B, CREB3L2, FERMT1, TOR1A, CPPED1, RAB4A, PKIA, MFAP5, SNAP91, REG4, ZNF737, ST8SIA4, CHURC1-FNTB, ARMC8, CDC50B, TEX30, PLA2G4C, TRIM55, LINGO4, RASA4, LRBA, FRMPD2, KLF2, RNF135, WASL, MUC15, PDLIM4, NEURL1B, UBAP2L, PRMT2, ZNF184, UBE4B, DOCK4, KCNQ4, MBOAT2

Column: 41598_2018_38057_MOESM3_ESM.xlsx-Sheet1-Unnamed_51
Caption: Dataset 2
Genes (40): LYSMD4, ANHX, WDR73, PTGIS, NRAS, PPAN-P2RY11, TSLP, RAB4B, SSTR1, MGAT4C, KRTAP22-2, CDK20, PCSK6, SERPINA10, NETO2, HTATIP2, FANCD2OS, MSANTD3, SLAMF8, CIPC, ABHD15, L1TD1, TNFRSF21, MSS51, PPP3R2, MAB21L3, SNX1, DAW1, MTMR6, TMEM168, DERA, CFAP20, PCDHGC5, DNAJA3, KCNQ5, GJA5, KIAA0586, RASA1, SOX9, POU3F2

Column: 41598_2018_38057_MOESM3_ESM.xlsx-Sheet1-Unnamed_52
Caption: Dataset 2
Genes (40): DOCK3, MSANTD4, TMEM252, FLYWCH1, GPR153, GRIN2B, RASA2, CCDC184, PRR14L, ASXL1, PM20D2, TRNAU1AP, TPD52L3, B3GAT3, FAM135A, SLAMF7, GET1, GUCD1, CAP1, MFAP3, GLOD4, NSFL1C, STRN, ATP8B2, WDR91, PCSK5, MASTL, MTERF2, KLF8, SOX6, WASHC4, GREB1, PALD1, ZNF708, TERT, NICN1, TRIM56, PIP4K2A, DNAI4, EIF2B2

Column: 41598_2018_38057_MOESM3_ESM.xlsx-Sheet1-Unnamed_53
Caption: Dataset 2
Genes (41): MFAP3, FXYD6, LYSMD3, CANT1, FAM167A, SEC16A, WDR76, TPD52L3, MYDGF, OPRM1, GPR107, ELK4, RAET1E, MTERF4, CCDC178, SCNN1G, SLAMF6, KLF7, EIF5, PIP4K2C, RFT1, SULT1E1, LEP, ZNF182, WFS1, PABIR3, B3GNT9, KLRK1, CES3, SSTR3, CHST11, DSN1, ASXL3, GLUL, SFTPB, LRRC74B, SETX, ATL2, SUCO, RNF139, ABCC10

Column: 41598_2018_38057_MOESM3_ESM.xlsx-Sheet1-Unnamed_54
Caption: Dataset 2
Genes (40): KLF6, HIVEP3, MCOLN2, EIF6, URB1, DLST, SLFNL1, GLOD5, PTPMT1, MS4A10, SOX4, VTI1A, NUP214, CYP2C9, CEP350, TDRD10, CABYR, ZC2HC1C, GLOD4, CERKL, IMMP2L, SHPK, TRIM52, ALCAM, ZNF736, HYOU1, ABTB3, COMMD9, MYH8, SCIMP, RNF138, FCGR2A, CTDSPL2, SREBF1, PHF6, SPOP, IFFO2, M6PR, MDFIC, PCDHGC4

Column: 41598_2018_38057_MOESM3_ESM.xlsx-Sheet1-Unnamed_55
Caption: Dataset 2
Genes (40): ARMC9, DTWD2, NFASC, ABCC11, HHIPL2, LARP4, JUNB, LMBRD1, SNX2, CHN2, ARF3, GNGT2, DNAJA2, ZSCAN31, SCN3B, CTCFL, ZC2HC1A, KANSL1, SLC19A3, PIP4P2, CFAP65, RNF185, B3GNT6, GLOD5, USP22, AARS2, SOX5, SCRT1, SFXN2, KLHDC8A, CARNMT1, NOVA2, BSDC1, U2SURP, APOBEC2, TDP2, MAGIX, NSFL1C, SLC7A1, ZNF469

Column: 41598_2018_38057_MOESM3_ESM.xlsx-Sheet1-Unnamed_56
Caption: Dataset 2
Genes (34): SDC2, DRG2, LAD1, KLF5, ASXL2, SPATA2L, ANKS6, APH1B, ZSWIM7, FCGR2A, KANSL2, INA, ANKRD53, SCN3A, SLC7A2, VPS35, DZIP1, RPUSD2, VSIG10, OPRL1, HM13, MTREX, NHLRC3, RNPS1, DTWD1, SFTPC, SERINC2, SERINC1, CHST15, NECTIN4, NBEAL1, HMGXB3, FAM217B, ZNF181

Column: 41598_2018_38057_MOESM3_ESM.xlsx-Sheet1-Unnamed_57
Caption: Dataset 2
Genes (38): KANSL3, SRSF1, VPS36, PLEKHS1, RPL13, COLEC10, MOSPD1, GLCE, SDC3, SLC7A3, APC, PARG, SREBF2, ANKRD33B, SLAMF1, WAC, ZNF468, GFAP, ZNF704, VPS41, PPARGC1A, IRGQ, TDP1, TPT1, SSR1, NECTIN3, USH1G, TMEM41A, RAD9B, PCDHGC3, JCAD, PKIG, ARF1, PPIE, PHEX, CRIPTO, NDUFAF6, BTBD10

Column: 41598_2018_38057_MOESM3_ESM.xlsx-Sheet1-Unnamed_58
Caption: Dataset 2
Genes (37): CRMP1, DZIP3, HLF, PPIG, MAB21L2, IFITM3, TEN1, SPRY4, STBD1, SERINC3, NOVA1, ROBO2, ANKRD54, FAM20B, KHDC4, ARMC7, PDIK1L, MAP1A, AIF1L, NDUFAF7, ATP10B, NECTIN2, ZSWIM5, MYCBP2, MGAT4A, CCR1, TMEM41B, ZBTB8B, VPS39, ACSL3, ZNF280D, MTIF2, SNX9, P4HA3, CNPY4, PPARGC1B, CHST14

Column: 41598_2018_38057_MOESM3_ESM.xlsx-Sheet1-Unnamed_59
Caption: Dataset 2
Genes (40): ECHDC1, BCOR, VTI1B, B3GAT1, PPIA, ZBTB1, NOVA2, PTH2, FLOT1, UACA, FSIP1, VPS18, INAFM2, C1QTNF3, SFXN5, VEZT, SLC26A7, ANKRD52, CANX, IL12RB2, RIMKLA, IFITM10, B3GNT2, NECTIN1, WDR72, SLC44A5, FRZB, ASTN2, EZH1, SLC19A2, IKBKB, LOC102724023, MAT2B, ENC1, DHFR, JMJD7, PLEKHB2, RUNDC1, SERINC2, PTPN20

Column: 41598_2018_38057_MOESM3_ESM.xlsx-Sheet1-Unnamed_60
Caption: Dataset 2
Genes (37): MFN1, RBM12, SLC44A1, C1QTNF1, CWF19L2, VEZT, ALDH8A1, ARMC8, LYN, SERINC5, CSPG4, MTHFSD, NT5C1B-RDH14, SGK3, BRK1, CLN8, CHML, RUBCN, TMEM183A, HEY1, S100Z, CDO1, PRRG4, PPIC, KCNC1, RASD2, CENPU, PRKCI, JMJD8, BRAP, FAM170A, DDR2, SCLT1, TMEM9B, VPS45, ZFR2, LRR1

Column: 41598_2018_38057_MOESM3_ESM.xlsx-Sheet1-Unnamed_61
Caption: Dataset 2
Genes (39): RHNO1, ZNF461, ZNF180, SMAP2, B3GALNT1, AASS, MFN2, SNX8, RPL15, MRGPRX3, FBN2, MAPK9, SLC35B2, TMEM183A, MBNL1, FERMT3, AIFM1, TGFA, ZNF143, ECPAS, ARL13B, SAMTOR, RTCB, IFIT5, CLEC2D, WDR73, FAM20A, SLC26A9, NOL12, CSAG1, NT5DC1, TUBA8, PTHLH, PRKAG1, YAP1, COL8A2, SLC44A2, HEY2, IQSEC1

Column: 41598_2018_38057_MOESM3_ESM.xlsx-Sheet1-Unnamed_62
Caption: Dataset 2
Genes (41): MAPK8, MYCBP, FAM131B, SEC24C, NAPB, PRKAG2, ST8SIA2, DCAF4L1, NAA60, GPR156, CLN6, TYRO3, DNAI4, TP53TG3B, PFN4, PRKCH, HACE1, FBN3, LMBR1L, MLC1, RIMKLB, TRAPPC10, ZBTB5, SRPX, C1QTNF7, IL1RN, IKBIP, ERBB3, UBQLN1, TDRKH, SLC26A4, NCOA1, ZNF460, IFNA2, FOXL2NB, S100A7A, PWWP3B, PHOSPHO2-KLHL23, CD200, ZDHHC6, ZNF142

Column: 41598_2018_38057_MOESM3_ESM.xlsx-Sheet1-Unnamed_63
Caption: Dataset 2
Genes (36): DNAAF3, ZBTB4, SUGP2, CRBN, CLN5, IFT54, TTLL11, E2F1, ST8SIA3, SLC20A2, WDR76, MAGEF1, RAB5A, SMAP1, RNF130, RDX, L1TD1, MTRR, AKAP17A, TP53TG3C, CAB39, CACNA1A, TCTN3, ERBB2, CKAP4, USP28, NHLRC1, FAM131A, IFIT3, ZNF45, SNX5, THUMPD3, APCDD1L, WARS1, ANKRD33B, ZNF251

Column: 41598_2018_38057_MOESM3_ESM.xlsx-Sheet1-Unnamed_64
Caption: Dataset 2
Genes (41): PRRG1, USP29, APP, CACNA1C, NKAIN2, MON1B, AIFM2, E2F2, FAM89A, TYSND1, HCFC1, GCSAML, CROCC2, RASD1, RNPEPL1, SHB, MAGT1, PRDM11, PID1, HSD17B3, NIPA1, AHCYL2, ZDHHC7, PRKCB, SLC26A5, SLC35B4, NHLRC2, RBM41, PRTG, IRAG1, TTLL12, ANKRD50, ZNF250, TMEM86A, HS6ST3, NCOA5, RPS10-NUDT3, COL22A1, IQSEC3, PAGR1, ERLIN1

Column: 41598_2018_38057_MOESM3_ESM.xlsx-Sheet1-Unnamed_65
Caption: Dataset 2
Genes (38): CHIC1, PXYLP1, SPPL3, FRG2C, GCC1, SIRT4, DCAF4L1, BOLA2-SMG1P6, DEPDC1B, MAPK7, F10, ZNF280B, GADL1, IFIT2, PKHD1, PFN2, TP53TG3D, SAMSN1, RABIF, ATOH7, WDR1, DAB2IP, NCAN, SURF4, METTL13, PRKCE, HSD17B7, NT5DC3, WFDC8, NEURL4, ERLIN2, CCDC170, NCOA6, OR12D3, CDC6, AHCYL1, SLC20A1, HIGD1A

Column: 41598_2018_38057_MOESM3_ESM.xlsx-Sheet1-Unnamed_66
Caption: Dataset 2
Genes (36): BBC3, NKAIN1, HSPA12A, TMEM92, MCCD1, TIAL1, LEPROTL1, PDLIM2, INTS4, NUGGC, ASB7, NCOA3, PIK3IP1, ROBO1, WFIKKN2, GPN2, NR0B2, WT1, LRIG1, BMAL2, AQP8, SPARC, GLG1, ZNF865, MYORG, CACNA1E, WFDC12, CSAG1, PEA15, WDR3, ADCY9, DCAF4L2, ANKRD66, AFAP1, THUMPD1, EMP1
